Source: Rummagene, which extracts columns of genes from supplementary tables. Genes are given as human symbols even where the study used another organism, and not in the table's order.

Genes (6): F3, F7, F8, F2, F5, ATP5PF
Column: IDRD_27_1754524.nxml--Formulation
Caption: SH-MN were formulated by a casting method. The ingredients are listed in **Table 1**  SH-MN compositionsF1F2F3F4F5F6F7F8

Paper: PMC7241499
